Gene lists read by software from the paper's tables and supplementary files (Rummagene). Names were converted to human gene symbols, whatever the organism studied; row order is not kept.

Genes (1757): ZBTB1, CMIP, SLC23A2, CDKN1B, TAGAP, MAP3K2, TRAF3IP3, OSTF1, SLC12A6, CALCOCO1, SNX3, ARHGDIB, NME7, HIVEP2, CMTM8, KLHL2, BZW1, KLRK1, RSL1D1, USP24, ACSF3, PADI4, TESPA1, FLNB, TMCC3, CD8B, BICDL1, IFIT2, FAS, FOXO1, NRBP1, CCR6, EIF3A, HLA-DRB5, ADGRE5, RPS20, KLF6, SIK3, TEX14, IKZF2, PIK3CA, RNASEH2B, NFKBIA, PIK3R5, SLC2A3, SVIL, VPS54, LAMP3, GNAQ, PSPC1, IL12RB2, PTPRM, NDUFV2, CDR2, PLEKHF1, RPL27, EEF1B2, POLR2A, RNF149, PDK1, MAN1A1, PDE4B, INPP5D, CSGALNACT1, CD7, CMC1, S1PR5, HNRNPL, ELF1, CD84, OASL, PPM1K, IVNS1ABP, HNRNPD, SRRM2, BCL2L11, RABGAP1L, SUCO, CHMP3, EPHX2, EPSTI1, PATJ, EP300, LGR6, SELENOM, EVL, DSCAML1, EVA1C, SERPINB1, AAK1, NBPF15, ABHD17A, NCOA1, GLCCI1, TNFSF8, ACTR3, CD28, PRKCH, AHNAK, UBALD2, ABI3, CDCA7, ARL6IP5, ICOS, SOS2, VTI1A, NMI, GIT2, OGA, TIAM1, HNRNPA2B1, UBR2, PTBP2, PPP6R2, RASA3, MCOLN2, SOD2, SNED1, TMEM267, SPATS2L, DNMT3A, TLE1, APPL2, BEX2, PRDM1, THEM4, PTPN4, ATE1, HDAC4, COX16, MYO1G, PEX14, ITK, SMAD3, RPSA, CTLA4, TIGIT, NT5C3A, GIMAP4, PARP10, RBMS1, GATAD2B, TMEM220, RNF157, PPP4C, ARPC1B, DUSP16, PSMA4, MSN, SIRPG, ACTN1, AP3M2, VOPP1, SLC4A10, SRSF2, AEBP2, CKLF, PTGER2, ETFB, FIRRM, TMEM131L, ITPR1, YWHAH, CLASP1, NAA50, CANX, MRPL51, RFX3, EIF3F, ACAA2, RSAD2, COMMD10, HDAC7, MCTP2, PPP4R3A, COX17, URGCP, HLA-E, GALM, DDX24, PTPRJ, ZFYVE28, BCAS4, PCED1B, ABCB10, SBF2, WIPF1, ANTXR2, STK24, SRSF1, UBR5, KLRD1, AUTS2, MEAF6, NCR1, PAPOLA, MAP4, CARS1, SPTBN1, SAMD9, RAC1, CTBP2, HBS1L, CD48, SGCD, MAP3K5, PTEN, CPNE2, ABI1, PKIA, GRK3, TRAF5, BNIP2, CD8A, VPS13C, RIC3, UBE2R2, SP110, PLXND1, ANP32A, CAPZA1, LRCH3, HINT1, TVP23C, SLA, RBPJ, MXD4, RTN4, KLF13, ST8SIA6, DDX60, XBP1, FHIP2A, BNIP3L, NCOA3, ANKRD10, TBC1D5, ZNF609, FKBP1A, TCP11L2, MAP1LC3B, TRPS1, TRADD, FLNA, ABHD17B, CMSS1, ZCCHC14, TAOK3, C1orf162, RGS18, TLN1, DNMT1, SNN, SYTL2, FBL, GRB2, LAYN, CARMIL1, PGM2L1, TMBIM6, HSPA8, NT5C2, PLP2, GBP4, ENTPD4, CREM, PTPN7, NECAP2, FAM184A, H1-3, NGLY1, CUX1, TPGS1, MX2, PIK3R1, CD55, BRWD1, SMG7, SLC9A9, LAT, CRY1, IL10RB, SMC6, SNRPG, NRCAM, NCOA4, BIRC3, ABCB1, ZFC3H1, CIRBP, TRABD2A, PPP3R1, PRKN, TANK, WAC, PLSCR1, CAB39, ALKBH7, UBE2E1, CFLAR, PARP15, FAM53B, ABTB3, PPP1R12A, CDK2AP2, ZKSCAN1, ATP5MJ, HNRNPLL, CD63, TGFB1, MGAT5, FOSL2, TMEM165, MPP7, FGFR1, HSPA5, SOS1, LIMS1, MCUB, PLCL1, IL2RA, LEF1, RAD23B, TPM3, KLF2, PDE4D, GUK1, IFT25, RRAS2, BAZ1A, RALA, CMTM5, SELENOS, RTKN2, LRRN3, ZNF652, HPGD, TLE4, MCM5, ARK2N, F13A1, ZC3H12D, TCF7, TMEM71, HDIP1, FGFBP2, STAT1, ZNFX1, POLR2L, LRRC8C, PPP2R2B, KAT2B, ARID5A, JARID2, PYURF, SSR2, YPEL1, ELF2, KCNQ5, ITSN2, PRKAR2B, SNTG2, VPS8, RCAN3, PDIA6, KGD4, SORL1, GRAMD4, CD69, INPP5A, RAB3GAP1, SELL, HERC6, GALNT10, LY9, TMEM123, IL16, IFIT3, ZEB2, C12orf75, TRAT1, ARHGAP15, ACTN4, CEMIP2, PPM1G, EZH2, ITPR2, VMP1, CD3E, RAB8B, OPRM1, FOXN2, RB1, RSU1, FAM13B, MAN2A1, CD99, SP140, ZBTB44, RASGRF2, ATP2B4, GZMK, TET2, MYL9, BTG1, FNDC3B, ASCL2, PPA1, PCNX2, NUDT5, UBE2E2, KCMF1, POMP, PACSIN1, NUCB2, WAS, ZBP1, EIF1B, ERP29, SCP2, OGT, ERN1, PARP8, S100A10, YES1, RBM5, GNLY, YWHAE, ST8SIA4, SETX, FAAH2, ADAR, CASK, MT-ATP8, NTN4, NUB1, RAF1, MAL, FXYD5, RASSF3, MYB, TPM1, ZHX2, IKZF3, ICA1L, IRAG2, ROCK1, NAB1, GPR155, P2RX5, CYTH3, CHD4, HYCC1, EXOSC9, CPQ, HLA-A, PPP1R16B, TRAF1, PF4, OXNAD1, SPARC, NT5C, VCAN, MKNK1, SEC61G, NCAM1, SLC15A4, SPINT2, SSBP2, CMC2, STK26, FERMT3, MYC, CFH, GNB2, LY6E, RAB11FIP1, KDM6A, IFI35, CNBP, CTCF, LCP1, SUZ12, TLE5, GTF3C1, GPSM3, IL10RA, PRR5L, ITGA6, APOBEC3G, MAML2, ESYT2, ITCH, SETBP1, MAGED1, APOBEC3C, SLFN5, AQP3, GALNT1, RACK1, MACF1, PBX3, MGAT4A, ZNF611, EEF1G, LSM2, KDM2A, DECR1, LDHB, JMJD1C, LAIR2, H3-3A, CHST11, PTPN3, RAB18, RNF13, APMAP, CHMP5, H2AZ1, NEO1, BATF, B4GALT1, TOR1AIP1, VCL, IDS, NFATC2, METTL9, MARK3, MDM4, GOLGB1, PET100, TAOK1, UVRAG, TRIM13, AP3B1, GTF2F2, TGFBR2, FYB1, HMGN2, TUBA1B, JUND, TXNDC17, KAT6B, TXK, PHF11, NEK7, EID1, PRSS23, BMAL1, TRIP12, E2F3, FXYD2, HMOX1, HELZ, NUP98, PECAM1, RPL24, LPXN, NLRC5, RHOC, TTC38, LBR, JPT1, EEIG2, TUBA1A, PRKAR1B, RNF145, SKAP1, NCALD, POU2AF1, CAP1, USP28, H1-2, CD9, SH3BGRL2, APBA2, ASCC3, RBM6, GPHN, TSPO, PIKFYVE, KIF5B, IBTK, ADAM19, CLIC1, SLC25A26, MYBL1, APOLD1, PCNX1, PARVG, ARPC3, SPCS3, GMCL1, GLRX, CNTRL, CAVIN2, HSPB1, PCNP, ATP10A, S1PR4, ZFAND6, CRYBG1, PGRMC1, VCF1, PTPN12, RBX1, DDX60L, DDX3X, MPG, UXS1, UBE2L6, TMEM263, FMNL1, COG5, PLEKHA5, LYZ, DPH5, CDC25B, MGST3, TNFSF10, ZNRF2, IPCEF1, COPA, RAB27A, B4GALT5, SNRPN, USP18, UGCG, PAK2, CNN2, RNF34, ZDHHC20, STAM, SMC4, NELL2, ARPC5, SFI1, BMERB1, ITGA2B, TOP2B, KIF13B, PAXX, CDKN2D, MLXIP, PJA2, DUSP2, MPHOSPH8, CTNNB1, DNAJB1, PLIN2, IL10, DPP8, HOPX, TXN, TRIM38, SPTAN1, SLMAP, EPHA4, RLF, ARL4C, ARID5B, ARPC4, PKM, CREBBP, MTIF3, IGBP1, TECR, CLEC2B, SRSF9, TPP2, PIAS1, C1QBP, IL6ST, PHF21A, USP25, LSM5, PLEK, SLC14A1, CRLF3, UBASH3B, OAS1, SPON2, ARF6, SOD1, GNG5, ATXN1, SF3A2, ACRBP, DENND1B, OPTN, GZMA, IL7R, ALCAM, SCFD1, RALGAPA2, OGDH, C1GALT1, PPP4R2, IL18RAP, IL2RG, PBRM1, RAB43, GYPC, ESD, TSC22D1, LUZP1, CDC14A, ITPKB, SAMD3, PILRB, FGR, RNF213, PLEKHA2, CCNL1, CD2, SPN, ARFIP1, PPP1R18, POP4, FABP5, PITPNC1, FAM241A, DEF6, ACTR2, AGAP1, AGO4, SHFL, NDUFS6, SIT1, ALOX5AP, ARHGAP25, ITGAE, SREK1, SAT1, NRIP1, C1orf21, CEP128, PARP9, BNC2, HIPK2, EOMES, AP3S1, HSH2D, CD3D, ATP5MF, TMEM40, F2R, LIMD2, H4C3, PAG1, IFNAR2, DDX17, TRIM59, APEX1, RAB11A, LINS1, LRIG1, TPP1, ABLIM1, MACROH2A1, H2BC15, HMOX2, PSMB8, RASGRP2, IL19, MRTFA, CCNI, UXT, DYNLT1, INTS9, TRIM25, BORCS5, UST, ARAP2, ZFP36L2, DNM2, HIVEP3, RAB7A, ST6GALNAC3, MRPL10, AP2S1, ADAT2, GPR171, SCAMP2, UAP1, ATP1B3, TOX, STIM1, CAV1, DNAJC15, WNK1, CDV3, TMEM245, SLC4A7, P4HB, SUB1, USP12, DOCK2, POU2F2, ITM2A, GZMH, ARHGEF6, SLAMF1, ANKRD12, TNKS2, UBE2H, NFATC3, CLU, CD52, PTPRK, EZR, NAP1L4, TNRC6C, LCLAT1, DENND10, STAMBPL1, PPP3CA, SRFBP1, ADCY9, SLC25A46, RBFOX2, RC3H2, SAMSN1, CD53, IQGAP2, DBNL, TARS3, ZNF706, GLIPR1, NIN, CD6, LITAF, CASP1, GDI2, OSBPL3, CAST, DOCK10, TNFRSF1B, NDUFS2, S1PR1, PTPN6, PICALM, SERPINB9, MPP1, CD226, RNF19A, HLA-DRB1, AFTPH, PSMA7, IP6K2, TES, FOXP3, HIBCH, GPBP1L1, GNAS, ATP5MC2, PSMA2, ZC3H7A, AIF1, PTPRE, HERC5, TIMP1, CCSER2, TAB2, DENND2D, GNG11, ARHGAP45, GCC2, SYPL1, LPCAT1, CD82, KIAA0232, PLAAT4, TPST2, SLC37A3, HDDC2, RETREG1, ATF7IP2, IFIH1, SUN1, SKAP2, HLA-DPA1, RILPL2, P2RY10, TYMP, LYN, ZNF207, FCGR3A, MAPKAPK2, TRERF1, ETV6, SRPK2, SKP1, RIC1, UBA52, ARMC8, CTSC, CAPZA2, TMEM131, PLAC8, SNRPD2, GRK5, TREML1, CLDND1, CMPK2, DENND5A, ANKRD11, XCL2, EIF3K, USP8, LLGL2, RASSF5, APOO, TPM4, FCMR, MVB12B, PMAIP1, SLC7A6, RHOA, IFI6, TECPR1, JUNB, RBM4, LGALS3, CCDC141, GNG2, LPP, BLM, CEP95, EIF2S3, ANXA4, CNR2, GSTP1, RBMS3, CD74, CHCHD10, RAB1A, GPR183, BCL2, PHACTR2, ORMDL1, FAM117B, GBP1, ANXA1, PER1, GSAP, RNF115, PSIP1, PDZD8, SLC9A8, GAB3, JAZF1, SH3BP5, DNMBP, RPS6KA3, RANBP9, AKIRIN1, IER2, THOC3, PTPN22, ADAM12, USP48, CCR7, PARP12, SIPA1L1, CSK, SELENOK, MLH3, NAPA, CREB1, LAG3, S100A6, TEP1, PLCB1, NEK1, IRF9, ARMH1, RGS10, ACAP2, TACC3, SSBP4, NACA, ADGRG5, OAS3, ECI2, TMEM156, SCAI, RSBN1, ARHGAP4, ITGAM, SNX9, VPS13B, TGFBR3, GRK2, PPP2CA, LILRB1, EVI2B, APOL6, RFTN1, ARL15, FLT3LG, NCOA2, BHLHE40, HLA-DRA, AFF3, LGALS1, F5, MAN1C1, SNX25, TUBA4A, HERPUD1, VPS13D, ARHGEF18, TOP1, CALM3, IFIT5, CCL4, PIP4K2A, NAA16, PREX1, DNAJC1, PAM, GALC, HNRNPU, MCL1, DISC1, RBM33, DCP2, EMB, PABPC4, PEBP1, HLA-DMA, SMG1, XRN1, ATOSA, CD5, RNF10, MYO1F, ANXA2R, PARP4, SNX29, RNF125, ATAD2B, STAT4, SFMBT2, PPP1CA, CAMK1D, ZSWIM6, TUBB1, MTMR1, CCDC66, MX1, MT-ND5, PBXIP1, KIF5C, R3HCC1L, CDC42EP3, TALDO1, DEK, PAN3, BACH2, YWHAQ, CDYL, TENT5C, ID2, TAGLN2, PSEN1, ATP5ME, LIME1, SMDT1, GPCPD1, CDRT4, GTF2I, ADRB2, TNIK, FBXW7, MAX, BIN1, C12orf57, TRPC4AP, AFF1, RIGI, RPLP0, SDCBP, IMPDH2, SELPLG, HAVCR2, QTMAN, FRY, PF4V1, HERC2, ITGB2, CCNG2, GRAMD1A, DIP2B, ANKRD28, PFDN4, TIMD4, TMEM181, LBH, STK10, CCDC7, TMEM116, SNCA, SGTB, CTSA, ARHGAP26, SVIP, CCL5, NAMPT, ZFP36L1, EIF3J, NAA38, FUT8, RGCC, EML4, COX7C, NCKAP1L, RASGRP1, HNRNPK, HLA-DPB1, CAPG, ERCC6L2, RAP1B, LAMTOR1, RNF144A, S100A9, NSF, CST3, CERS6, CD96, PRORP, IFI16, CORO7, SRSF5, HPCAL1, DPP4, L3MBTL3, TBL1X, RORA, GNB1, SGMS1, SMAD2, QTGAL, CHST12, ZNF407, WDR83OS, SLAMF6, IL6R, ZNF44, AKAP11, CD300A, LMBRD1, SGPP1, MAN1A2, IGFBP7, TIPARP, CEBPD, LAP3, ERBIN, ANXA5, DHRS7, ZBTB38, AK5, JAML, HIVEP1, ECHDC2, SNTB1, RPL4, LEPROTL1, WDR26, SYNE1, CSGALNACT2, IL18R1, RUFY1, NSA2, RAB29, PRDM8, ADGRG1, NKG7, SEPTIN2, HMGB1, CEP78, RAPGEF1, PPM1L, ANKRD55, TANC2, GZMM, CNST, GATAD2A, MPRIP, GBP2, MAPRE2, TRIM22, PGAP1, TYROBP, MBD2, RAB2A, SDHB, SYTL3, PPP3CC, PELI1, EIF4G3, HNRNPH1, ARID1A, ABCC1, PKN2, EIF2AK2, TAFA2, MYOM2, AKT3, SAMD9L, PRKCQ, ARHGAP17, IQGAP1, RB1CC1, PCSK5, APRT, CD38, CASP8, NDFIP1, TOM1L2, CDC42SE1, RTN3, PALM2AKAP2, TAP1, FCHSD2, TBX21, ZMYM5, LARP4B, TIPRL, ZEB1, TPRG1, MTURN, SEC61B, OCIAD2, PTGS1, PDE7A, CAMK4, ELMO1, GBP5, RREB1, CLEC16A, NOP53, SRSF10, LYST, LDLRAD4, IRF1, BEX4, TBC1D22A, KDM5B, KLRF1, RAP2A, BACH1, LTB, PPP1R12B, MYO5A, CAPN2, NOP10, HLA-DQA1, TBCK, R3HDM4, RNF11, EFHD2, DTHD1, SCML4, DZIP3, IL23R, LYAR, SPAG9, IMMP2L, PDE3B, MYL6B, TMEM243, TM9SF3, SPOCK2, ATP6V0E2, BTF3, TRAFD1, CRIP1, PTMS, PRF1, TBC1D4, YPEL5, TTN, CLTA, XAF1, LTK, HAVCR1, EPS15, PRR5, CHD9, FAM3C, CHFR, IFIT1, LDLRAP1, UBR3, LCK, IGF1R, ANXA2, ME1, HSP90B1, TXNIP, ADPRM, SLC16A10, PRKCA, GP9, MSL3, RAP1GAP2, CD3G, USP45, ELOVL5, NPTN, YPEL2, CCM2, RAB5IF, MAP3K1, PLA2G12A, VSIR, PPDPF, TC2N, WDR7, TOX2, RAB9A, TPR, IFITM3, CITED4, NSD3, THEMIS, LGALS9, ANXA11, IFITM1, FCN1, GIMAP7, NBDY, CRTC3, PZP, SENP7, ARPC2, TBC1D1, PPP1R2, NDFIP2, ITGB3, RAC2, TSEN54, CDK12, TMEM204, KLC1, RERE, CARD8, PIK3CD, SEMA4D, GSTK1, SARAF, KLF3, PHF12, YWHAZ, CDK19, TBC1D14, ABHD3, TULP4, TBK1, KMT2C, HACD4, DIAPH2, MT1F, ROMO1, NR1D2, PNRC1, SAMHD1, NBEA, ZNF101, TTC39C, AKNA, SESTD1, STK17B, CNIH1, OSBPL5, NFKB1, PPP1CC, MAF, NPC1, WWP1, PHTF2, CCNC, SCLT1, ATP2B1, CNKSR2, DNAJB6, SERPINB6, TAF4B, MIS18BP1, CTSW, CD81, UBC, FMN1, COL19A1, GOLGA4, CX3CR1, S100A11, HMGB2, EIF4G2, GSTO1, MDFIC, KLRB1, SSBP3, FBXO34, SUPT3H, RABGAP1, RBCK1, FAM120A, MMD, CBLB, MBTD1, UBE2A, IL32, SFXN1, SH2D2A, LCOR, CCNY, PLAAT3, TOB1, ACAP1, RALGPS2, PTBP3, NRDC, PLXDC2, TCEA3, IST1, BLZF1, UTRN, IRF7, ATP6V0C, GP1BB, SYNCRIP, CST7, PPTC7, MLLT3, GK5, STX11, SLC5A3, AGPAT5, PDLIM1, DOK2, GLIS3, CMTM7, SRSF3, DSTN, EEF1D, SH3RF3, SFMBT1, KCNQ1, ENY2, CELF1, AGPAT4, RPTOR, ANKRD17, SLFN12L, ITGB1, DOCK9, H2AC6, ST13, JAKMIP2, AKAP19, MT2A, NR3C2, NDUFB1, IDH2, GNA12, NSD2, STAT2, KIF21A, PDGFD, ATXN7L1, CCDC107, JCHAIN, ATG3, AOAH, C1orf56, SEC31B, RAB6A, COMMD6, ETNK1, MATK, CARHSP1, SMCO4, PRELID1, PLAG1, RABEP1, MEAK7, STOM, NCR3, IFI44L, CYBA, NFATC1, SMAP1, CREB3L2, TOMM20, WIPI2, RAB10, COLQ, NT5E, ATP2A3, CA6, MAP3K7CL, VAMP2, BRD7, MRPL52, GLIPR2, AKAP7, TPD52, SLC38A2, MT1E, MTSS1, TAF10, TBL1XR1, SAMD12, TFDP2, PYHIN1, GYG1, ATF6, MSL2, PRDX6, BRI3, NPM1, BCL11B, SESN3, RHOG, SUSD3, ERC1, RUNX3, CD164, HNRNPA3, GPX4, GIMAP1, MYH9, ARHGAP10, ZAP70, ADAM10, BLOC1S1, SLCO3A1, STK39, DIPK1A, LRRFIP1, TMEM117, CARD16, MCTP1, TPI1, MAP3K3, PIK3IP1, NSG1, PSMA1, BTG3, NIBAN1, DENND4C, KLF12, CERK, RCSD1, PARP14, SND1, SATB1, TRAF3, COP1, HACD1, EIF3L, MT1X, IFI44, BEX3, PCMTD1, ZBTB16, GMDS, MAP3K8, RAPGEF6, SELENOW, MTERF4, S100A8, EEIG1, CD4, DRAP1, TOMM7, ADD1, FCRL6, NCK2, PPP1CB, ODF2L, MAP3K4, NDUFA2, PPBP, ADTRP, KLHL5, PNPT1, TSPAN5, HCLS1, DUSP1, PXN, HMBOX1, PXK, REL, ANKH, SF1, R3HDM1, PSMB3, CHMP7, FCRL3, HELZ2, HABP4, FBXO28, KLF7, RPS5, GABARAP, GAPDH, MPZL3, RUNX2, RBM38, DDX39B, COTL1, PTK2B, ARHGAP9, KIF20B, PCMT1, SKA2, ARHGEF3, IFNGR1, LMNB1, INPP4B, SLAMF7, PIM1, USP3, TMIGD2, DIAPH1, SUSD1, SCML1, RAB37, A2M, MANBA, NMT2, FHIT, SLC8A1, MTPN, SERINC5, SDCCAG8, GIMAP5, PYM1, PRKCB, ITGAL, SRGN, SH2D1A, N4BP1, ACYP2, ANK3, SEC11C, AVL9, TAFA1, TRRAP, ABCG1, PRAG1, BLTP1, ISG15, DOCK11, CASP3, DGKA, NRGN, FAM153A, CD40LG, TMEM65, GNAI2, MRPS6, PLPP1, MAP3K14, MCCC2, PRKAG2, ST8SIA1, HS3ST3B1, VAV3, MED15, NHERF1, ABHD18, SH3YL1, MPIG6B, GPKOW, FCER1G, DTX3L, FUS, TRAPPC5, ARPC5L, GSK3B, CLINT1, RAP1GDS1, PASK, SSR3, SEPTIN6, LAMTOR5, NOSIP, DYNLL1, CENPK, PTP4A2, SPIDR, VPS37B, ATF7IP, PLXNC1, NFAT5, TNFAIP3, CD27, COX7B, EDEM1, FKBP11, PTGDR, WSB1, BST2, BOD1L1, USP9X, MICAL2, RHOH, CD58, USP15, SYNRG, GPRIN3, EIF4A1, NCOA7, REEP5, TMEM106B, LRRC8B, YPEL3, GFOD1, ADK, WWP2, CLIC3, RPS4Y1, EEF2, CSNK1A1, TRIM5, FKBP5, MOB1A, H2AZ2, MED13, NFKBIZ, ACIN1, DENND4A, GZMB, ABHD14B, PDS5B, MT-ND4L, RBBP4, YBX3, SPPL2A, OAS2, KLRG1, SYNE2, TSHZ2, ODC1, RASSF1, GPR65, SP3, CXCR6, FANK1, ZNF831, A1BG
Column: gutjnl-75-2-s002.xlsx-T_cells-Supplementary_Table_2_List_of_signature_genes_for_each_cluster_in_T_cells

Genes (1628): CAVIN2, MRPL52, PSMB10, CMTM5, PTMS, ALYREF, POLR2G, S100A11, TECR, UBALD2, RPS9, VDAC1, RPS24, RPS27L, HIGD2A, FUNDC2, ITGB1, UBC, DYNLRB1, FES, CEBPB, SYK, RPL13, SUB1, GP1BB, EZH2, ARF5, UQCR11, GFOD1, PARK7, SSNA1, ATP5F1C, SNRPC, EIF3D, GLIPR1, FCMR, S100A10, LAT2, COXFA4, PRPF31, COX6C, SNRPB2, ZYX, SCAND1, PDIA6, PDCD2, GAB1, TRAPPC1, PKM, ZEB2, CASK, SPCS2, DDIT4, MRPL41, MAGED2, XRCC5, ARPC4, MAD2L1, HLA-DPB1, PHB2, COX8A, DTYMK, MCUB, STT3B, MPG, ITGB7, LSM6, PSMC4, SLFN13, NDUFS6, SSR3, RPL37A, NPC2, PAXX, BTF3, TPX2, TAGLN2, SCLT1, BLOC1S4, YPEL3, RTRAF, LIMD2, ANTKMT, HMGN1, CD7, CLEC2B, SACM1L, ARF6, SUPT4H1, PRR13, CUTA, TOMM22, IFI44L, SFT2D1, MIF, NOSIP, ST13, MRPS15, PRDM1, BRIP1, YWHAQ, LY6E, ITM2A, CD28, KLRC4, CMC1, TOP2A, SLC35D4, LIMS1, SNX3, ECHS1, RGS19, CD52, CHD9, HMGN4, COMMD6, TINF2, CYB561D2, MRPL57, ATP5ME, SYNGR1, HSPD1, SPTBN1, LDHA, ARLN, PPIB, VAMP8, S100A6, MCM4, APRT, CCL5, HMGB1, SUPT3H, CD2, PPM1G, RANBP1, SATB1, TSC22D3, MCM6, VRK1, BOLA3, RPS16, COX17, S1PR4, AKR1C3, OSTC, NFKB1, VAV3, RGS18, MRPS18B, SEC62, PHF19, HDGF, NR3C2, VDAC2, CNPY3, CTBP2, APOBEC3G, DAD1, TXN2, CDC26, YWHAZ, SLC25A11, MRPS12, CD74, WDR1, TMED9, ITGB3BP, NDUFB3, SNRPD3, TMEM256, PPCS, RPL39, TIMM8B, YBX1, DDX39A, RPL28, MAML2, TAF7, SYF2, IER3IP1, CAPNS1, ZBTB16, NUCB2, RIN3, PDCD6, TEC, NDUFAF3, MICOS13, DDOST, RPL27A, SPAG7, CLIC3, REEP5, MRPL54, CAP1, SNRPG, PSME2, ABHD17A, NDUFA12, SEC11C, HIVEP2, TMEM59, ATP5MG, YWHAE, CTNNBIP1, CD9, OTULINL, ENY2, METTL5, GZMM, RHOA, BRK1, HIP1, STARD3NL, CCT8, MRPS34, SNRPB, DOCK9, UBB, PCBP1, DPM3, UQCR10, SMDT1, C14orf119, ATP5PB, GADD45GIP1, PRDX6, SIT1, SNRNP27, UBE2V1, SHISA5, PPP1R7, TFDP2, PSMB3, PAG1, DTHD1, PDIA3, TUFM, TCF4, PLAAT3, SEC11A, KCNQ5, IGFBP7, HSPA8, THEMIS, MT1X, PTMA, CALR, RNF113A, AOAH, UBA52, CBX5, NSD2, ID2, PDAP1, KLF2, ARPC3, SUMO2, MIF4GD, SELENOH, IL2RG, CDK2AP2, MCOLN2, NOP10, TSR3, PBX4, KLRC1, AURKAIP1, GUSB, DPP7, SLC25A36, MAP3K8, KDELR1, KLF6, LSM4, TREML1, AKR7A2, RAP2A, SCP2, RPL36A, LSM3, TMEM219, MTSS1, NIBAN1, TRAT1, EIF3L, PFN1, H4C3, HMGB2, GZMH, SMIM10L1, NMI, DCTPP1, FANCC, SMC2, STAM, HNRNPK, BIN1, COX7A2L, KLRK1, FTL, GLIPR2, SRSF3, EMC7, TUBB1, ITGA2B, HMGN2, MLF2, HSP90AA1, GTF3C6, ARL4C, ABHD14B, UQCRH, LINGO2, CRIP1, HOPX, LGALS1, CALM3, TSTD1, LBH, HCLS1, UBE2L6, RPS13, TRIR, GRK5, RPSA, RPL26, HIF1A, LAMTOR4, TADA3, RPA3, TERF2IP, ABTB3, TXNL4A, TYMS, CHCHD5, CDC14A, COX20, PRKAR1A, PARP1, PSMA4, LAT, SIPA1L1, RNF126, UBE2F, BEX4, PLEK, PSMB1, TMPO, IDH2, MRPL14, TMEM230, MRPS6, RPL21, PPA1, HTATSF1, BAZ2B, FAM174C, PFDN6, XPO1, HVCN1, TIAM1, CCDC28B, HNRNPA2B1, SLC75A1, SH2D1B, POLE4, WDR45, MPZL3, RPL36, EIF6, DCXR, SVIP, PUF60, SLC39A10, PAM, RALY, FLOT1, LSM2, PFDN5, THOC7, POLR2F, DEK, EBP, GIMAP2, IRAK3, CTSD, CNN2, PATJ, C1orf162, TBCA, NDUFS7, CTSW, LATS2, S100A4, RTF2, H1-10, CHURC1, IFITM2, CLPP, SRP9, RSRC1, SERPINB6, AREG, EEF1G, FKBP3, RPS27A, SDHD, NCAM1, DNAJC8, UXT, RPL18, CWC15, PNRC1, ZNF32, SELENOW, COPS3, IFI27L2, PPP1CA, PRMT1, HNRNPDL, PSMB6, MICAL2, RPL23A, H1-2, RPS15A, RBM3, EEF1B2, EIF3H, ANP32B, RBCK1, PTTG1, RPLP2, PYCARD, PCNX2, ITGB3, CTDNEP1, C1QBP, EIF3I, PLCG2, TRAPPC3, MTPN, KIR2DL4, HAX1, MESD, OGFRL1, PHB1, HCST, SELPLG, RELL1, NDUFS8, HSP90AB1, GLCCI1, RPL41, COPZ1, GIMAP1, RPL15, UFC1, TUBB, RPL38, RRM1, TET3, APMAP, TOPBP1, RUFY1, MICAL3, VCL, ARL6IP1, TMIGD2, UBE2M, CIB1, CD320, FCGR3A, NDUFS3, RPS7, COX5B, RPL12, HAVCR2, GDI2, NDUFB2, NDUFB11, LARP7, YEATS4, PAICS, PYHIN1, SNRPD1, RAD51AP1, HIRIP3, PSMB2, ECH1, AGAP1, HSP90B1, CARHSP1, AFF1, ST8SIA6, PSME1, PYURF, MDH2, GIMAP5, BNC2, CMTM3, MANF, ADRM1, CCL4L2, ANK3, USP37, CD99, RPS3A, ETHE1, FGFBP2, PTK2, RPS28, MRPS7, KLRC2, DUSP23, SDF2L1, TMED4, CIRBP, RER1, ATP5F1D, FBXW5, ABHD14A, RPL29, TCEAL8, SMC1A, CD27, VASP, CPNE1, CHPT1, JUNB, ARL2, LRP10, PSMA6, JPT1, ODC1, F13A1, SINHCAF, TEX264, ICAM3, COA4, NSMCE3, GNG2, TMCO1, COPS9, NDUFA13, PTP4A2, BEX3, OSBPL5, TOB1, PPP4C, ZBTB38, DNMT1, TBC1D10C, SNRPD2, TNFSF12, CEP78, PNKD, AFF3, IL18RAP, ARHGDIB, ARL2BP, SERPINB1, TTC38, SMIM19, GLOD4, RPL7, B4GALT1, OST4, DPY30, GLRX, FXYD5, SF3B5, C11orf58, SFMBT2, BBLN, SEC61B, TMEM9B, RPS4Y1, EIF4A2, ERGIC1, SS18L2, SDF2, P4HB, METTL26, CD44, KRTCAP2, RPS23, H2AZ1, SRM, DAB1, TRAPPC5, CD3E, JTB, CKS2, CFL1, UQCRQ, SPTSSB, AHSA1, NUTF2, TFDP1, SEC61G, ATP10A, COMT, ZFP36L1, EFHD2, DSN1, MRFAP1, GMFG, TNFSF10, LSM5, NDUFB5, SMARCE1, ZMAT4, COMMD7, CD48, COX7B, POLR3GL, EIF2S1, ITGAX, RPL3, CACYBP, NDUFA1, SUZ12, UQCC2, TAF10, NDUFAB1, HDAC2, NOP53, RPL22L1, AGTRAP, PSENEN, SNRPF, ORC6, IDH3G, ERC1, RPS19, MRPL18, POLR2J, CSTB, NDUFB9, RPL36AL, IFITM3, FAM32A, TLE5, STOML2, NUDCD2, KNTC1, FAM53B, RNASEK, C9orf78, SLC7A6, DSTN, TUBA1A, SSR4, ZNHIT3, RPL35A, ATP5F1E, PSMD13, RPL7A, PRIM2, SDF4, CLTA, KLRB1, CD244, CTSC, CD38, MAT2B, RPL4, SNRPN, RHOC, PRR5L, EDF1, HLA-E, CCNDBP1, ANXA1, UBE2I, POMP, PGAM1, HSBP1, EIF2S2, LMAN2, CLNK, SRRM1, PSMB9, GIMAP7, RAB8A, YWHAB, VIM, SLCO4C1, CENPP, FGFR1OP2, NONO, PLAAT4, RPL14, PCBP2, LIME1, RECQL, GAS7, SLC25A5, HLA-DRA, RSL24D1, NUDC, NIFK, RBX1, LYAR, RPS14, KRT10, TMED2, ALKBH7, NAA38, EXT1, TXK, LAGE3, UNG, SGMS1, LRMDA, CENPF, RAN, TCEA1, RNF181, MAP1LC3B, MAF1, RFC4, ILK, CDK6, CCT3, TMED10, ATP5MC1, NDUFA6, STING1, RPS8, EID1, CTSA, HNRNPAB, ADGRG1, TIMM13, HNRNPM, LAMTOR2, TOX, FAU, HPGD, RACK1, SSU72, PRDX2, CHST2, RPS29, SYPL1, ANP32A, ERMP1, SRSF2, RPL17, RPS12, GET3, RPL32, POLR1H, ACTG1, GLRX5, BTN3A2, DHFR, MPIG6B, TYROBP, CLDND1, PSMD8, MTURN, UQCRFS1, IL18, HIPK2, PDCD4, MZT2B, IGFBP4, BACC1, CCDC85B, PSMA7, APEX1, CHMP5, PTGES3, CHCHD2, HDAC1, SRPRA, APH1A, EIF3E, IFT25, NDUFB4, LAMTOR5, ABI3, HLA-DRB1, MSN, REX1BD, PFDN2, ATP5PO, ATP5MK, RRM2, PA2G4, MATK, PIN1, ATP6V0B, IL7R, LYN, OCIAD2, ARPC1B, ZNF428, GZMA, KIF21A, CCT7, COX7C, NAXE, CHAF1A, DPM2, POLR2K, EMC4, LCK, PDE4B, RPL13A, XCL1, IMMP2L, ETV6, SPECC1, GNAS, GMPS, ANXA6, MGAT5, NEDD8, POLR3K, RBIS, HLA-C, DCTN2, CKS1B, RPL9, SVIL, FIS1, ANKRD27, MCM3, RPL19, GSTP1, PGLS, POLE3, PDLIM2, CAMK4, MAGOH, ATP6V1G1, A2M, CST7, MAFF, ATP5MF, GADD45B, FTH1, RBBP7, BRCA1, NAA16, TEX14, NDUFA3, IL32, COX16, CCDC124, FAM204A, GTF2H5, CDKN2D, MVB12B, SH3BGRL3, CHMP4A, FAM50A, ANAPC11, TAP1, MT2A, PRKAR2B, NDUFB8, PBDC1, NUDT1, DDX18, CLTB, PPDPF, WDR83OS, FCRL6, XCL2, SSRP1, SAP18, NFKBIA, CANX, SH2D2A, METTL23, BCL11B, CD2AP, TMEM35B, LAIR2, CHKA, MMD, ATP5MC3, UBL5, SNRNP40, SET, MRPS21, WDR76, HIVEP1, EEF2, AP2M1, H1-4, SMS, GPX4, GSTO1, GK5, MRPL20, HNRNPA0, RPS10, NCBP2AS2, HINT2, SIVA1, GHITM, NDUFA2, USP1, CD37, ZFP36L2, KLHL5, DENND2D, ITM2B, ARL6IP5, FBL, SRSF5, COPS5, PPBP, GSAP, LGR6, ADH5, TFAM, HMGN3, SNRPA, MTLN, FNDC3B, FAM117B, ILF2, RBL1, RNPEPL1, TRADD, MRPL51, RNASET2, MRPL21, CCL4, DGCR6L, AKAP19, SLC25A3, APOBEC3C, KDELR2, CCNI, NDUFC1, ABLIM1, COX6A1, RPS26, PPP1R18, AIP, CDT1, CDV3, PZP, TMBIM4, IFI27L1, AP2S1, PSMD4, METRNL, ACP1, COX6B1, KLRG1, RPL22, TUBA1B, CARD16, RAC2, H1-3, TPT1, ALOX5AP, ARF1, ATF7IP2, KANSL1L, MYL6, SAE1, CTTN, DOK2, DNAJA1, ARPC5L, TAFA1, ATP5F1B, GSN, L3MBTL4, SSB, FANCI, SERP1, LILRB1, RAB27B, TKT, HSH2D, CHMP2A, COX14, HELLS, STUB1, PAWR, MED10, POLR2L, OSTF1, TBXAS1, RPS20, H3-3A, SMC3, CHCHD10, NDUFA7, ATXN7L1, G6PD, POLA1, CD81, ASCL2, GIMAP4, WAS, DAZAP1, E2F1, GNG11, SYNE2, HLA-DRB5, POLR1D, EPHA4, ELOB, CXXC5, GRK6, ABRACL, IGF1R, RSL1D1, CEBPD, RPL8, MCRIP1, PPP1R11, IL16, CCT2, PTPRM, ATAD5, FAAP20, PCLAF, HLA-DPA1, IER2, ATP6V0C, TXNDC17, TMEM50A, AGPAT5, GNPTAB, PSMD9, RASGRF2, SELL, POLR2I, GPR65, SNF8, TSR2, TMA7, RBBP4, H2AZ2, MYL12B, CLSPN, HNRNPA1, RBM8A, CD63, EVI2A, PSMB4, RNF7, SSBP2, ITGB2, GMNN, ZFP36, PBXIP1, FDPS, MRPL40, CD5, ARHGAP10, ANTXR2, SMAP2, MRPL34, LEF1, BAZ1B, GSTK1, FAM89B, ZEB1, PHPT1, ORAI2, VAMP5, RPS3, IL2RB, TRIO, MRPS26, PPIA, NACA, UBTF, ARL6IP4, SF3B2, MPC2, CYTH3, IKZF3, IK, ERP29, RPL18A, RPS6, BORCS7, NDUFA8, NCR1, RHOG, RUNX2, CX3CR1, LSM1, CDC42, NRGN, GPR183, PSMA2, NUSAP1, SEM1, HNRNPF, TMEM258, VMA22, DRAP1, EIF5, IRF1, TOMM7, HSD17B10, FKBP1A, TBCB, PET100, RPL23, SSBP1, LRPAP1, DDRGK1, NCOA4, GTF3A, ZMAT2, RALGAPA2, TRAPPC2L, NHERF1, CBX3, YWHAH, CCDC167, MRPL33, CALM2, PDGFD, RGS10, NDUFB1, TWF2, EEF1D, MSH2, OAZ1, H3-3B, MCM5, NAP1L1, ARHGDIA, NDUFAF8, MYL12A, RHOF, RAB5C, NSA2, SUMO3, C19orf53, UBASH3B, SERF2, PLXNA4, CENPH, ZNHIT1, PSMC3, DGUOK, TXN, RPE, COTL1, SRP14, GUK1, SERBP1, TLN1, RAD23A, RPS15, BZW1, SNU13, NSMCE1, RPL35, MCM7, BRCA2, PSMB8, MRPL43, RPS19BP1, RPL30, PTGDR, FKBP5, RABAC1, IL18R1, PSMD1, GNAQ, UFD1, WDHD1, ICAM2, NCAPD3, ATP5MJ, UBE2L3, FKBP8, RPL27, COX5A, TSPO, NOL7, PTPN12, FLT3LG, MFNG, CNPY2, SURF1, ERH, PTCH1, BUB3, RPLP0, ATP6V0E1, SELENOS, THYN1, PGK1, TMEM160, UBE2N, PAIP2, FLNB, MYOM2, ADK, MRPS18C, TMEM126B, VBP1, TRAF5, PEBP1, ROMO1, RNH1, SLC3A2, CRYBG1, S1PR5, KGD4, IFI6, KLRF1, TCF7, RAMP1, MCM2, DNAJC9, HLA-F, H2AC6, NME2, MGST3, BAG1, MKI67, CIAO2B, LAPTM5, SSR2, SEPTIN7, SEC14L1, MRFAP1L1, APBA2, PPIH, SLC25A6, ATP5F1A, PRDX5, INTS7, CAMLG, SKA2, GTF2A2, GBP1, IFITM1, PSMA5, ANXA5, PMVK, FABP5, RAB5IF, EIF4A1, ISG15, SLC44A1, TOMM6, GP9, NDUFB7, SETBP1, FUT8, GINS2, GATA3, MZT2A, VAMP2, SGCD, EIF3F, TC2N, SNCA, SRI, RNASEH2C, SH3BGRL2, BSG, NDUFA11, EIF3K, CERS6, DTL, TNFRSF11A, CXCR4, RPS6KA5, SEPTIN1, GABARAPL2, ISCU, SAMD12, TTC39C, ACRBP, PTGDS, CHCHD1, MRPS24, STOM, CASP1, SNRPE, SUMO1, GZMK, POLR2E, RASA1, TMEM123, CAPG, NUCKS1, MAZ, MRPL12, KLRC3, PSMC5, CORO1A, PLEKHF1, LAMTOR1, VPS28, RPS5, NHP2, MAP2K2, RPL11, CAPN12, TRMT112, TZMP1, LLPH, UBE2Q1, NCAPG2, PRF1, CYCS, PLEKHJ1, IL12RB2, RPS25, MYDGF, NDUFB6, BCL7C, MIEN1, UST, PRDX3, CDC7, ANXA2, ZCRB1, ATXN10, SOCS1, LMNB1, FIBP, SF3B6, NCR3, ZNF22, ANAPC15, CDK4, H2AC20, SRGN, CST3, IGBP1, FERMT3, NDUFC2, LCP1, CENPX, CD6, TMEM179B, RNF167, CNBP, RPL5, CENPM, EMP3, SNRPA1, TUBA4A, ORAI1, INPP4B, HELB, ACTN1, SRSF9, JAK2, MDH1, MIB2, BUD31, RPL24, MRPL10, SLBP, EIF4G2, HPRT1, MAP3K7CL, RPL10A, MPLKIP, SOD1, ZNF706, CD3D, EMC6, HEBP2, PF4, CD3G, PTGS1, EIF1B, NKG7, LTB, GGCT, COPE, RPS17, MMADHC, COX7A2, MORF4L1, RPL10, PSMD14, BID, SMIM26, EVI2B, ENO1, SPOCK2, EPDR1, CISD3, MYO6, PPP1R9A, MEAF6, DUT, ATP5PF, ATP6AP2, TALDO1, COMMD8, RPL6, MACROH2A1, CENPU, NPM1, RPS6KA2, AKR1B1, LDB2, CENPK, PRELID1, TSSC4, RPS21, PSMD7, DNAJC19, RPS4X, FOS, CLU, ATP5PD, ATP8B4, CCNJL, GNB2, UBXN1, TPM3, BACH2, COX4I1, VKORC1, TMEM141, SPARC, NCK2, CSK, PLAC8, PACSIN1, DYNLL1, LSP1, PIN4, DBI, PRDX1, FKBP11, CD55, AHR, MRPL11, SDHAF2, ITPA, MPP7, RNF187, RAB1B, RAC1, BAX, CSNK2B, ACAA2, MYL9, H3C10, CASP4, GPSM3, PNRC2, UQCRB, NUCLEOLIN, CDC123, CHEK1, ATRAID, AGK, RFC2, FANCA, PTRHD1, IMP3, RNASEH2B, EIF3G, SSBP3, MEA1, PF4V1, PTPN6, LSM10, SUPT16H, GNG5, RWDD1, XBP1, CYBA, BCAP31, TPI1, DDT, ATP5MC2, ANAPC16, FEN1, NDUFB10, TRAPPC4, TMEM109, RPS11, DUSP2, ANP32E, PRSS23, NAA10, TBCC, SPON2, SPCS1, CD160, TIGIT, CLIC1, CCT4, BEX2, FGR, ZFYVE28, NRIP1, RFC1, CD2BP2, ATOX1, TOMM5, PDCD5, NDUFA5, GNAI2, BLOC1S1, PILRB, OXNAD1, SELENOK, LDHB, ARK2C, ARPC2, PPM1L, VDAC3, TIMP1, RPL37, RPLP1, CNR2, TNFRSF18, ZBED4, ATAD2, DHRS7, PRKDC, EIF5A, SMC4, MICOS10, SKP1, RPL31, CDC37, PDLIM1, GZMB, CCDC107, ATP6V1F, TOMM20, JUND, STMN1, UCP2, MSH6, TMEM14C, HSPE1, FHIT, C12orf75, HDDC2, TRAPPC6A, MAML3, GYPC, GRAP2, COA3, EIF1, TMEM106C, C18orf32, POLD4, EPB41L4A, CALM1, RPL34, CYC1, FCER1G, EIF1AX, BANF1, NME1, ARRB1, SNX17, PSMD2, GABARAP, ATP5IF1, NASP, C12orf57, TESC, LIG1, RPS18, MRPL36, DENND5A, JAZF1, ABHD2, FRY, SH2D1A, RPS2, CCT5, GOLGA7, GAPDH, S1PR1, RFTN1, TMBIM6, F2R, STMP1, PCNA, ABT1, ENSA, HINT1, ARPC5, RALBP1, RPA2, MMS22L, GOLIM4, BST2, ISG20, NDUFS5, DCTN3, TMEM14B, FAM162A, LYSMD2, SRP19, CCT6A, FRG1, TMSB10, HSPA5, NUP210, PGRMC1, LSM7, PEAK1, MLEC, CKLF, PTGER2, SARAF
Column: gutjnl-75-2-s002.xlsx-NK_cells-Supplementary_Table_2_List_of_signature_genes_for_each_cluster_in_NK_cells

Paper: PMC12916473 (part 1 of 2)
